Paper: PMC10634032
Gene lists read by software from the paper's tables and supplementary files (Rummagene). Names were converted to human gene symbols, whatever the organism studied; row order is not kept.

Column: 11658_2023_Article_495.nxml--Symbol
Caption: The primer for qRT-PCR or ChIP-qPCR is exhibited in Table **2**  qPCR primersSRG3GPX4COX-2IRF7GAPDHSRG3-promoter
Genes (5): GAPDH GPX4 IRF7 PTGS2 SMARCC1
